Paper: PMC8714941 (part 3 of 5)
Gene lists read by software from the paper's tables and supplementary files (Rummagene). Names were converted to human gene symbols, whatever the organism studied; row order is not kept.

Column: mmc5.xlsx-S8I-Gene_symbol
Genes (2042): A2M, AAAS, AADAT, ABCB1, ABCD2, ABCF3, ABCG1, ABHD10, ABHD5, ABI3, ABI3BP, ACAD9, ACAP1, ACE, ACO2, ACOX1, ACOXL, ACSBG1, ACTL6A, ACTR3B, ACTR5, ACVR2B, ACVRL1, ADAM19, ADAM28, ADAMDEC1, ADAMTS6, ADAMTS9, ADAP2, ADCY4, ADCY7, ADCY9, ADGRA2, ADGRE1, ADGRE3, ADGRF4, ADGRG5, ADNP2, ADORA3, ADPRH, ADSL, AFF3, AFG2B, AFG3L2, AGK, AGMO, AGO1, AGT, AHCY, AHCYL1, AHNAK2, AIF1, AIM2, AK2, AKAP1, AKAP5, AKAP8, AKAP8L, AKNA, AKR1A1, AKR7A2, AKT3, ALDH1A1, ALDH1L2, ALDOA, ALDOC, ALKBH2, ALMS1, ALOX5AP, ALPL, ALYREF, AMPD2, ANKMY2, ANKRD27, ANKRD36B, ANKRD44, ANOS1, ANP32A, ANPEP, ANXA3, ANXA5, ANXA6, AOAH, AP1B1, AP1G2, AP1M1, AP1M2, AP1S1, AP1S2, APBB1IP, APEX1, APEX2, APOE, APOL3, APOL6, APOOL, APRT, AQP9, ARF5, ARHGAP15, ARHGAP25, ARHGAP30, ARHGAP31, ARHGAP45, ARHGAP9, ARHGEF18, ARID5A, ARL5B, ARL6IP1, ARL6IP6, ARMC10, ARPC1A, ARPC4, ARSB, ARSJ, ASB13, ASB2, ASCC2, ATAD3A, ATE1, ATG4D, ATP10A, ATP13A3, ATP1B2, ATP5F1B, ATP5F1C, ATP5F1E, ATP5IF1, ATP5MF, ATP5PB, ATP6V1F, ATP8B1, ATP8B2, ATP8B4, ATPAF1, ATRN, ATXN10, AVL9, AXL, AZI2, B2M, B3GALT2, BABAM1, BAG6, BAHD1, BATF2, BCAP31, BCAS2, BCAT2, BCDIN3D, BCKDHB, BCL2A1, BCL2L13, BCL3, BDKRB2, BFAR, BHLHE22, BHLHE41, BIN2, BIRC3, BLOC1S5, BMAL1, BMP6, BRAF, BRAP, BRK1, BSDC1, BSG, BTBD16, BTBD2, BTBD3, BTF3, BTF3L4, BTG2, BTK, BTLA, BTN2A2, BTN3A1, BTN3A2, BTN3A3, BUD23, BUD31, BZW2, C1QA, C1QB, C1QC, C1QTNF1, C1R, C1S, C2, C3, C3AR1, C5AR1, CACNA1C, CACNA2D1, CACNB2, CALD1, CALHM6, CAMK2G, CAMK4, CAMSAP3, CAPNS2, CAPS, CARD16, CARD8, CASP1, CASP10, CASP2, CASP7, CAV2, CAVIN1, CAVIN3, CBLL1, CBY1, CCDC170, CCDC66, CCDC69, CCDC71L, CCDC80, CCL13, CCL17, CCL18, CCL2, CCL20, CCL3, CCL4, CCL5, CCL8, CCM2L, CCND1, CCNDBP1, CCR1, CCR2, CCR4, CCR5, CCR6, CCT7, CCT8, CD14, CD163, CD163L1, CD180, CD2, CD209, CD226, CD247, CD27, CD274, CD28, CD2AP, CD300A, CD37, CD38, CD3D, CD3E, CD3G, CD4, CD40LG, CD48, CD5, CD52, CD53, CD55, CD6, CD72, CD74, CD79A, CD80, CD82, CD84, CD86, CD8A, CD8B, CD9, CD93, CDC42, CDH1, CDH11, CDK14, CDK4, CDK5RAP1, CDK6, CDR2, CDYL, CEBPA, CELF2, CEMIP2, CEP112, CEP126, CEP19, CEP192, CEP20, CEP76, CEP85L, CEPT1, CERKL, CFAP91, CFB, CFD, CFH, CFHR1, CFI, CFLAR, CGAS, CHCHD2, CHCHD3, CHERP, CHI3L1, CHI3L2, CHL1, CHMP4B, CHN1, CHST11, CHST15, CIAO1, CIAO2B, CIITA, CIMAP1B, CLCN3, CLDN7, CLEC14A, CLEC1A, CLEC2B, CLEC2D, CLEC4A, CLEC4C, CLEC4E, CLEC5A, CLEC7A, CLEC9A, CLIC2, CLIC4, CLIC5, CLIP3, CLK3, CLK4, CLNK, CLPP, CLPX, CMKLR1, CMPK2, CMTM4, CNBP, CNRIP1, CNTLN, CNTN4, COA3, COBL, COG5, COG7, COIL, COL14A1, COL15A1, COL18A1, COL6A2, COMMD7, COPE, COPG1, COPG2, COPS6, COPS7A, COQ7, CORO1A, COX5A, COX5B, COX6B1, COX7A1, CP, CPA3, CPE, CPNE1, CPNE3, CPNE5, CPNE8, CPT2, CPTP, CPVL, CPXM2, CR1, CR1L, CRABP2, CRCP, CREG1, CRIPT, CRKL, CRMP1, CRYAB, CS, CSDE1, CSE1L, CSF1, CSF1R, CSF2RA, CSF2RB, CSF3R, CSGALNACT1, CST7, CSTF1, CTCF, CTHRC1, CTLA4, CTNNBL1, CTPS2, CTSK, CTSL, CTSS, CX3CL1, CX3CR1, CXCL1, CXCL10, CXCL11, CXCL12, CXCL13, CXCL2, CXCL3, CXCL5, CXCL6, CXCL8, CXCL9, CXCR4, CXCR6, CXXC1, CYB5A, CYB5B, CYB5R1, CYBB, CYBRD1, CYC1, CYLD, CYP27A1, CYP2J2, CYP4B1, CYP4F12, CYP4F22, CYP4F8, CYP7B1, CYTH1, CYTH4, CYTIP, DAAM2, DAB2, DACH1, DAPK1, DBT, DCAF15, DCAF7, DCHS1, DCLK1, DCLK2, DCN, DCTPP1, DCXR, DDB1, DDOST, DDX19B, DDX27, DDX47, DDX49, DDX54, DDX56, DDX60, DDX60L, DEGS1, DENND1C, DENND2D, DENND3, DENND4A, DENND4C, DERL3, DFFA, DGKA, DGUOK, DHPS, DHRS2, DIXDC1, DLD, DMAC2, DNAH14, DNAJA4, DNAJB1, DNAJB11, DNAJB4, DNAJB5, DNTTIP1, DOCK1, DOCK10, DOCK11, DOCK2, DOCK4, DOCK7, DOK2, DPM1, DPP3, DPY19L2, DPYD, DPYSL3, DQX1, DRAM2, DRG1, DTX3L, DTX4, DUS2, DUS4L, DUSP11, DVL3, DYRK3, DYSF, E2F8, EAF2, EBF1, EBNA1BP2, ECM1, ECM2, ECSCR, EDC4, EEF1A2, EEF2, EEFSEC, EFNB1, EGR2, EHD3, EIF1AX, EIF2AK1, EIF2B5, EIF3D, EIF3F, EIF3G, EIF3I, EIF3L, EIF3M, EIF4A3, EIF4B, EIF4EBP2, EIF4H, EIF6, ELAPOR2, ELAVL1, ELF4, ELOA, ELOVL1, ELOVL6, ELP2, EMC4, EMCN, EMILIN1, EMILIN2, EMP3, ENG, ENO2, ENPP1, ENPP2, ENTPD1, ENTPD3, EOMES, EPB41L1, EPB41L3, EPS15L1, EPSTI1, ERAP2, ERBB3, ERG, ERGIC3, ERI2, ERI3, ESRP1, ESRP2, ESYT1, ETV1, ETV7, EVA1C, EVC2, EVI2A, EVI2B, EVL, EXOC6B, EXOSC5, EYA3, F2R, F3, FAAH, FAF1, FAM117B, FAM13A, FAM162A, FAM168B, FAM171A1, FAM174B, FAM185A, FAM20A, FAM20C, FAM234B, FAM32A, FAM3B, FAM43A, FAM78A, FANCD2, FANCE, FANCL, FARSA, FAS, FAT4, FBL, FBLN1, FBP1, FBXL7, FBXO21, FBXW8, FCAR, FCER1G, FCGR2A, FCGR2B, FCGR2C, FCGR3A, FCGR3B, FCMR, FCN1, FCRL3, FCRL5, FERMT1, FERMT3, FGD2, FGD4, FGF13, FGF2, FGFR1, FGL2, FHIP1A, FIBP, FILIP1L, FKBP4, FKBP5, FLI1, FLOT2, FLT3, FLT3LG, FMNL1, FMNL2, FNBP1, FOSL2, FOXF1, FOXP3, FPR1, FPR2, FPR3, FRMD4B, FSD1L, FYB1, FYN, FZD5, G0S2, GAB3, GADD45B, GALNT11, GAPT, GAREM1, GAS6, GAS7, GATA3, GBP1, GBP4, GBP5, GBP7, GCNT2, GDAP2, GDI2, GEM, GFRA1, GGTA1, GID8, GIMAP2, GIMAP4, GIMAP6, GIMAP7, GIMAP8, GLIPR1, GLIPR2, GLRX, GLRX3, GLS2, GLT1D1, GLT8D1, GLTP, GMCL1, GNAI3, GNB1, GNB4, GNG11, GNG2, GNGT2, GNL2, GNL3L, GNLY, GOLGA8O, GOT2, GPBP1L1, GPD2, GPI, GPKOW, GPN2, GPR132, GPR171, GPR174, GPR18, GPR183, GPR34, GPR63, GPR65, GPR82, GPRC5D, GPRIN3, GPX4, GPX8, GRAMD1B, GRAP2, GRK5, GSK3A, GSN, GSTM1, GSTM2, GSTM3, GSTM4, GSTM5, GTF2B, GTF2H3, GTF2I, GTF3C2, GTF3C3, GUCY1A1, GUCY1B1, GUF1, GYPC, GYS1, GZMA, GZMB, GZMH, GZMK, H1-4, H2BC5, H4C3, HACD4, HACL2, HAPLN3, HAS3, HAVCR2, HCAR1, HCK, HCST, HDAC1, HDDC3, HDHD2, HEATR5B, HEG1, HEPH, HERC5, HERC6, HFE, HGF, HID1, HK1, HLA-A, HLA-B, HLA-C, HLA-DMA, HLA-DMB, HLA-DOA, HLA-DOB, HLA-DPA1, HLA-DPB1, HLA-DQA2, HLA-DQB1, HLA-DQB2, HLA-DRA, HLA-DRB1, HLA-DRB3, HLA-DRB4, HLA-DRB5, HLA-E, HLA-F, HLA-G, HMGB3, HMGXB4, HMSD, HNRNPUL1, HOOK2, HPGDS, HRH2, HS3ST3A1, HS3ST3B1, HS6ST2, HSBP1, HSD17B10, HSD17B8, HSP90AB1, HSPD1, HTR1F, ICA1, ICAM1, ICOS, IDH3A, IDH3B, IDO1, IFFO1, IFI16, IFI27, IFI30, IFI35, IFI44, IFI44L, IFI6, IFIH1, IFIT1, IFIT2, IFIT3, IFIT5, IFITM1, IFITM2, IFITM3, IFNG, IFT52, IGBP1, IGF1, IGLL1, IGSF3, IGSF6, IKZF1, IL10, IL10RA, IL12RB1, IL15, IL15RA, IL16, IL18BP, IL18R1, IL18RAP, IL21R, IL27RA, IL2RA, IL2RB, IL2RG, IL32, IL33R, IL3RA, IL4I1, IL6ST, IL7R, ILF3, IMMT, IMP3, IMPDH2, INA, INO80C, INPP5A, INTS14, IQGAP2, IRAG1, IRAG2, IRAK3, IRF1, IRF4, IRF7, IRF8, IRX3, ISG15, ISG20, ITCH, ITGA4, ITGA5, ITGA7, ITGA9, ITGAL, ITGAM, ITGAX, ITGB2, ITGBL1, ITK, ITM2A, ITPRIP, IVD, JADE2, JAGN1, JAK2, JAK3, JAM2, JAML, JAZF1, JCAD, JCHAIN, JOSD1, JUP, KAT6B, KATNAL1, KCNA3, KCNAB2, KCNJ15, KCNMA1, KCNN3, KCTD11, KDELR1, KDM1A, KDM3A, KDM4A, KEAP1, KIAA0040, KIAA0753, KIAA2013, KIRREL1, KITLG, KL, KLF12, KLF3, KLF9, KLHDC10, KLHDC3, KLHDC7B, KLHL11, KLHL24, KLHL27, KLHL36, KLHL5, KLRB1, KLRC1, KLRC2, KLRD1, KMO, KREMEN1, KRIT1, KRT18, KRT19, KRT7, KXD1, L3MBTL4, LAIR1, LAIR2, LAMP3, LAMTOR5, LAP3, LAPTM5, LARGE1, LARP1B, LARP4B, LAS1L, LAT2, LATS2, LAX1, LCK, LCMT1, LCN2, LCP1, LCP2, LDAF1, LDB2, LDHB, LDLRAD3, LEF1, LETMD1, LGALS2, LGALS9, LGALS9B, LIAS, LIFR, LILRA1, LILRA2, LILRA5, LILRB1, LILRB2, LILRB4, LMAN2L, LMBRD1, LMO2, LMTK2, LNX1, LNX2, LONP1, LPIN1, LRATD1, LRCH2, LRIG2, LRRC25, LRRC28, LRRC32, LRRC41, LRRC47, LRRC8C, LRRK2, LRRN3, LSM14A, LSM14B, LSM3, LSM4, LSM7, LSR, LST1, LTB, LURAP1L, LY9, LY96, LYPD6, LYZ, LZIC, MAD2L1BP, MAN1A1, MAOA, MAP2K2, MAP2K4, MAP3K14, MAP4K1, MAP7, MAP7D1, MAPK1, MAPK13, MAPK6, MAPKAPK5, MAPRE1, MAPRE2, MARCHF1, MAU2, MAVS, MBD1, MBNL3, MBTD1, MCAT, MCL1, MCM3, MCM7, MCOLN2, MCTP1, MDH2, MEAF6, MEAK7, MED18, MED8, MEF2C, MEFV, METAP1, METTL2A, METTL2B, METTL3, MFAP3L, MFNG, MGAM, MGLL, MGST2, MICOS10, MICU3, MIF, MIGA1, MILR1, MIS18A, MIX23, MKNK2, MKRN1, MKRN2, MLKL, MLYCD, MMP15, MMP9, MMRN1, MMS19, MNDA, MORF4L2, MOSPD3, MPEG1, MPP1, MRC1, MRGBP, MRPL18, MRPL20, MRPL27, MRPL3, MRPL37, MRPL4, MRPL40, MRPL43, MRPL48, MRPL53, MRPS15, MRPS18A, MRPS23, MRPS35, MRS2, MRTO4, MS4A1, MS4A4A, MS4A6A, MS4A6E, MSI2, MSN, MSR1, MT1A, MT1G, MT2A, MTA2, MTCH1, MTFMT, MTFR1, MTIF2, MTMR3, MTX2, MUC1, MUC4, MX1, MYADM, MYCL, MYLK, MYNN, MYO1F, MYO1G, MYO5B, MZB1, NAA50, NADSYN1, NAGA, NAIP, NCBP2, NCF1, NCF2, NCF4, NCKAP1L, NCOA5, NCOA6, NDC1, NDFIP2, NDUFA11, NDUFA5, NDUFA7, NDUFAB1, NDUFB11, NDUFB5, NEK4, NEK6, NELFCD, NES, NET1, NEURL1B, NEXN, NFKB2, NFKBIZ, NFS1, NFYA, NHERF2, NIF3L1, NIPAL1, NIPSNAP1, NKG7, NLRC5, NLRP3, NME1, NMI, NNMT, NOA1, NOB1, NOC2L, NOD2, NOLC1, NONO, NOP14, NOS2, NOVA1, NPAS2, NPRL2, NPY1R, NR2C2AP, NR2F1, NR3C1, NRAS, NRCAM, NREP, NRG1, NRP1, NRP2, NSFL1C, NSUN4, NSUN6, NUBPL, NUDC, NUDT3, NUGGC, NUP205, NUP37, NXPE3, OASL, OAZ1, OGFRL1, OLFM1, OMA1, OPTN, ORC5, OSMR, OTUD3, OTUD7B, OVGP1, P2RX1, P2RX5, P2RX7, P2RY10, P2RY13, P2RY14, P2RY6, P2RY8, P4HA1, PA2G4, PABIR2, PABPC1, PABPC4, PABPC4L, PAFAH1B3, PAIP2B, PALD1, PAM, PAN2, PAPPA, PARD3, PARK7, PARL, PARP10, PARP11, PARP12, PARP14, PARP15, PARP9, PARVB, PARVG, PATJ, PATZ1, PAXIP1, PCBD1, PCBP2, PCGF5, PCMTD2, PDAP1, PDCD1LG2, PDCD7, PDCL3, PDE3A, PDE4B, PDE5A, PDGFC, PDGFRA, PDGFRB, PDK3, PDLIM3, PDRG1, PDZK1IP1, PDZRN3, PECAM1, PEF1, PERP, PEX1, PEX13, PEX19, PFKL, PGAP1, PGAP3, PGK1, PGLS, PGM2, PGM2L1, PHACTR1, PHACTR2, PHB2, PHF10, PHF19, PHF8, PHKA1, PHKA2, PHLPP1, PI4KA, PIAS4, PICK1, PID1, PIGA, PIGF, PIGH, PIGR, PIGU, PIH1D1, PIK3AP1, PIK3CD, PIK3CG, PIK3R5, PILRA, PIM1, PIM2, PIP4K2A, PIR, PITRM1, PKIA, PKIG, PKNOX1, PLA2G12A, PLA2G2F, PLA2G4C, PLAAT4, PLAGL1, PLEK, PLEKHA7, PLEKHG7, PLEKHH1, PLEKHJ1, PLEKHO1, PLEKHO2, PLK2, PLSCR1, PLSCR4, PLXDC1, PLXNC1, PLXND1, PMEPA1, PMPCB, PMS2, PNO1, PNRC2, PODXL, PODXL2, POLD2, POLDIP2, POLK, POLR1C, POLR1D, POLR1H, POLR2C, POLR2E, POLR2G, POLR2H, POLR2J, POM121, POM121C, POMGNT1, POP4, POU2AF1, POU2F2, PPARD, PPARG, PPDPF, PPFIBP2, PPIF, PPM1K, PPP1CA, PPP1CC, PPP1R16B, PPP1R18, PPP1R37, PPP2R1A, PPP2R2D, PPP2R5D, PPP4C, PPP5C, PRDM1, PRDM4, PRDM5, PRDX2, PRELID3B, PRF1, PRKAG1, PRKAR2B, PRKCQ, PRKCSH, PRKG1, PRMT1, PRPF19, PRPF31, PRPF38A, PRPF6, PRR14L, PRR16, PRRX1, PRSS1, PRXL2C, PSMA7, PSMB5, PSMB8, PSMB9, PSMC2, PSMD8, PSME2, PTGDS, PTK2, PTK6, PTPN22, PTPN7, PTPRC, PTPRF, PTPRJ, PTPRR, PTPRU, PUS7, PYHIN1, PYM1, RAB11A, RAB11B, RAB37, RAB39A, RAB5A, RAB6A, RABIF, RAC2, RAD23A, RAE1, RALY, RAMAC, RAMP3, RANBP1, RANBP3, RANGAP1, RAPGEFL1, RARB, RARRES2, RARS2, RASA3, RASAL3, RASEF, RASGEF1B, RASGRF2, RASGRP1, RASGRP3, RASL11A, RASSF4, RBBP4, RBL2, RBM28, RBMS3, RCAN1, RCAN2, RCC2, RCSD1, REC8, RECK, RELB, RELL1, RER1, RERG, RFTN1, RFTN2, RGL2, RGS1, RGS10, RGS18, RHOH, RHOJ, RIGI, RIMKLB, RINT1, RIOK3, RIPOR2, RLF, RMND5A, RNASE2, RNASE6, RNF111, RNF128, RNF181, RNF213, RNF7, RNMT, ROBO1, ROR1, RORA, RPL10A, RPL11, RPL14, RPL15, RPL18, RPL18A, RPL19, RPL22, RPL23, RPL24, RPL28, RPL30, RPL35A, RPL41, RPL8, RPLP0, RPLP1, RPP21, RPRD1B, RPS10, RPS11, RPS16, RPS19, RPS21, RPS23, RPS28, RPS3, RPS4X, RPS5, RPS6, RPS6KB2, RPS9, RPSA2, RRP1, RSAD2, RSBN1, RSL1D1, RSRC1, RTF2, RTL8A, RTN1, RUBCNL, RUNDC3B, RUNX1T1, RUNX3, RUSC2, RUVBL2, RYK, S100A12, S100A7, S100A7A, S100A8, S100A9, S100B, S1PR1, SAA1, SAA2, SACS, SAE1, SAFB, SAMD3, SAMD9, SAMD9L, SAMHD1, SAMSN1, SARM1, SASH1, SASH3, SASS6, SAT1, SAT2, SBNO2, SCIMP, SCML4, SCN3A, SCP2, SCUBE1, SDC1, SDC4, SDHAF3, SDHB, SDK1, SEC11A, SEC13, SEC22B, SECTM1, SEH1L, SELE, SELENOI, SELENOP, SELL, SELPLG, SEMA5A, SEMA6B, SEPTIN1, SEPTIN10, SEPTIN6, SERPINA1, SERPINB3, SERPINB4, SERPING1, SETMAR, SETX, SF3A1, SF3A3, SF3B2, SGCB, SGF29, SGIP1, SGK1, SGPL1, SGTA, SGTB, SH2B3, SH2D1A, SH2D2A, SH2D3C, SH3GL1, SH3YL1, SHANK3, SHE, SHMT2, SHTN1, SIGLEC1, SIGLEC10, SIGLEC12, SIGLEC7, SIGLEC9, SIKE1, SIRPA, SLA, SLA2, SLAMF1, SLAMF6, SLAMF7, SLAMF8, SLC15A3, SLC16A6, SLC19A2, SLC1A5, SLC20A1, SLC24A1, SLC25A13, SLC25A17, SLC25A25, SLC25A26, SLC25A37, SLC25A38, SLC25A39, SLC25A6, SLC27A2, SLC2A10, SLC2A14, SLC2A3, SLC35E1, SLC35H1, SLC38A1, SLC38A11, SLC38A2, SLC39A6, SLC39A8, SLC43A3, SLC44A3, SLC61A1, SLC67A2, SLC6A14, SLC6A8, SLC7A7, SLC8A1, SLC9B2, SLCO2A1, SLCO2B1, SLCO5A1, SLFN11, SLFN12L, SLITRK6, SMARCA4, SMARCB1, SMARCC1, SMIM12, SMIM26, SMIM7, SMOC2, SMURF1, SMYD5, SNRNP40, SNRPA, SNRPD3, SNTB1, SNU13, SNX1, SNX12, SNX14, SNX20, SNX7, SOCS1, SOCS3, SORL1, SOWAHB, SOWAHC, SOX5, SP100, SP110, SP140, SPARCL1, SPCS1, SPI1, SPINT2, SPN, SPOCK2, SPON1, SPRED2, SRGN, SRI, SRPK2, SRSF1, SRSF3, SRSF4, SSH3, SSR2, SSRP1, ST13, ST3GAL4, ST3GAL6, ST6GAL1, ST8SIA1, ST8SIA4, ST8SIA6, STAB1, STAC, STAG2, STAMBP, STAP1, STAP2, STARD10, STARD13, STARD4, STARD8, STARD9, STAT1, STAT4, STEAP4, STING1, STK10, STK17B, STK35, STN1, STON2, STX11, STX2, STXBP2, STXBP3, STXBP6, STYXL1, SUDS3, SULF2, SULT1A1, SULT1C4, SUMO2, SUN1, SUPT4H1, SVEP1, SVIP, SYDE2, SYF2, SYNE3, SYNPO, SYT11, SYTL3, TADA1, TADA2A, TADA3, TAF1, TAGAP, TAMALIN, TANC2, TAP1, TAP2, TARP, TBC1D8, TBCB, TBL2, TBXAS1, TCF4, TCF7L1, TCIRG1, TCP11L2, TDRD7, TEAD3, TECR, TEK, TENT5C, TESPA1, TET3, TFB2M, TFCP2, TFEC, TGFBR3, TGM2, THEMIS, THEMIS2, THOC5, THUMPD3, TIAM1, TIE1, TIMM13, TIMM17B, TIMM44, TIMM50, TIMMDC1, TINAGL1, TLCD4, TLE5, TLL1, TLR1, TLR2, TLR3, TLR6, TLR7, TLR8, TM4SF1, TM6SF1, TMBIM6, TMC7, TMC8, TMCC3, TMCO6, TMED4, TMEM101, TMEM106A, TMEM119, TMEM131L, TMEM147, TMEM154, TMEM156, TMEM160, TMEM167B, TMEM176A, TMEM176B, TMEM200A, TMEM209, TMEM216, TMEM238, TMEM255A, TMEM39A, TMEM41A, TMEM43, TMEM54, TMEM60, TMEM69, TMEM71, TMTC1, TNC, TNF, TNFAIP3, TNFRSF17, TNFRSF9, TNFSF13B, TNFSF14, TNFSF4, TNFSF8, TNIP3, TNPO3, TNS1, TNS2, TOMM22, TOMM34, TOMM40, TOX, TOX3, TP53RK, TP63, TPRG1L, TPSD1, TRAF1, TRAF3IP3, TRAK1, TRANK1, TRAP1, TRAPPC1, TRAPPC5, TRAT1, TRIM21, TRIM24, TRIM28, TRIM33, TRIM4, TRIM69, TRIP4, TRIT1, TRMT9B, TRPC4, TRPS1, TRPV2, TSC22D2, TSG101, TSPAN11, TSR2, TTC4, TTC7B, TTF2, TTLL12, TTLL7, TTN, TUBA1C, TUBB, TUBGCP4, TUFT1, TUG1, TXLNG, TXN2, TXNDC12, TYMP, TYROBP, U2AF2, UBA2, UBA52, UBASH3A, UBD, UBE2E2, UBE2L6, UBE2M, UBE3A, UBE4B, UBIAD1, UBL5, UBN2, UBXN6, UMPS, UNG, UPF1, UQCC1, UQCR10, UQCR11, UQCRC2, UQCRHL, URI1, USE1, USP11, USP3, USP8, UTP4, UTRN, UXT, VAMP1, VAPB, VASH1, VAV1, VCAM1, VDAC2, VHL, VIM, VKORC1L1, VNN1, VNN2, VPS25, VPS35, VPS4A, VRK1, VRK3, VSIG10, VSIG4, VWA8, WARS1, WARS2, WAS, WASF2, WASL, WDFY4, WDR3, WDR47, WDR59, WDR77, WDR83OS, WEE1, WIPF1, WNT5B, WSB2, WWTR1, XAB2, XAF1, XCL2, XRCC1, XRCC6, XTBD1, YBX1, YIPF2, YIPF3, YIPF6, YJU2, YRDC, YTHDF1, ZAP70, ZBED2, ZBED3, ZBED4, ZBED8L, ZBP1, ZBTB10, ZBTB9, ZC3H12A, ZC3H12D, ZCCHC17, ZDHHC14, ZEB1, ZFHX3, ZFP14, ZFP69B, ZFYVE9, ZKSCAN1, ZMAT1, ZMIZ1, ZMYND11, ZMYND8, ZNF100, ZNF121, ZNF124, ZNF138, ZNF146, ZNF160, ZNF17, ZNF217, ZNF222, ZNF223, ZNF266, ZNF273, ZNF28, ZNF282, ZNF3, ZNF317, ZNF33A, ZNF33B, ZNF34, ZNF366, ZNF397, ZNF398, ZNF41, ZNF416, ZNF420, ZNF426, ZNF430, ZNF431, ZNF436, ZNF440, ZNF443, ZNF468, ZNF492, ZNF507, ZNF525, ZNF532, ZNF543, ZNF550, ZNF551, ZNF557, ZNF558, ZNF561, ZNF57, ZNF584, ZNF599, ZNF616, ZNF618, ZNF627, ZNF665, ZNF675, ZNF680, ZNF681, ZNF69, ZNF708, ZNF724, ZNF726, ZNF737, ZNF738, ZNF763, ZNF766, ZNF792, ZNF799, ZNF823, ZNF90, ZNF91, ZNF92, ZNF98, ZNHIT3, ZWILCH, ZXDC, ZZZ3

Column: mmc5.xlsx-S8J-Gene_symbol
Genes (652): AADAT, AAMDC, ABAT, ABCA10, ABCA6, ABCA9, ABCC3, ABCC4, ABCC5, ABCG1, ABHD4, ABL1, ABL2, ABLIM1, ACO1, ACOT11, ACSBG1, ADARB1, ADAT2, ADGRG1, ADH1A, ADTRP, AEBP2, AJUBA, AKAP5, AKAP8, AKIRIN2, AKT1S1, AKT3, ALCAM, ALDH1L1, AMACR, AMMECR1, ANKRD13A, ANKRD36B, ANXA10, ANXA3, ANXA9, AP1M1, APBB1IP, APEX1, AQP3, ARAP3, ARG2, ARHGAP28, ARHGAP29, ARHGEF18, ARHGEF19, ARHGEF26, ARID1B, ARPC2, ARRB1, ATG4D, ATP2B4, ATP5MC3, ATP5PB, ATXN10, ATXN7L2, AZI2, B2M, B4GALT1, B4GALT6, BCL10, BEND7, BHLHE41, BIRC3, BLOC1S2, BMP7, BPGM, BSPRY, BTBD10, BTBD16, BTF3, BTG2, CA12, CA9, CAPN14, CAPNS2, CAPZB, CCL18, CCND1, CD44, CD58, CDH3, CDH8, CDK2AP1, CDKL5, CDYL2, CECR2, CEP41, CEP78, CES2, CHMP2B, CHP2, CISD1, CLCA2, CLCA4, CLDN1, CLDN3, CLMN, CLU, CMIP, CMPK2, CNGA1, CNKSR1, CNN2, CNOT12, CNTLN, COL4A5, COL4A6, COX4I1, CPPED1, CRAT, CRKL, CRTAC1, CSF2RB, CTNNAL1, CTSE, CTSL, CTTNBP2, CXCL10, CYB5B, CYB5R1, CYP27A1, CYP3A5, DAB2, DCLK2, DCUN1D4, DDIT4, DDX47, DENND2A, DENND2C, DENND2D, DEPTOR, DFFA, DGKA, DGKH, DHRS3, DIP2B, DIRAS2, DNAH14, DNAJB1, DOCK11, DUOX1, DUOXA1, DUS2, DUSP6, DUSP7, EAF2, EBPL, EDARADD, EEF1A1, EEF2, EFNB1, EFNB2, EHD3, EIF2B5, EIF3G, EIF3K, EIF3L, EIF4B, ELF4, ELL2, EML5, EMX2, ENTPD7, ENTREP2, EPB41, EPCAM, EPHA2, EPHB6, EPHX3, EPS8, ERF, ETS2, EXTL3, FABP5, FABP6, FAM110C, FAM135A, FAM162A, FAM184A, FAM219A, FAM228B, FAM53B, FARSA, FAT2, FBN2, FBXL12, FEM1B, FERMT1, FGD3, FHOD3, FKTN, FLVCR2, FNBP1, FNDC4, FOXO1, FREM2, FRMD6, FRY, FSCN1, FSD1L, FSTL4, GAB2, GADD45A, GADD45B, GALM, GAPDH, GAREM1, GFPT1, GJA1, GJB3, GJB4, GJB5, GKAP1, GLI3, GLIPR2, GLIS3, GLRX3, GNA14, GNA15, GNAI1, GNAQ, GOT2, GPC1, GPI, GPR87, GPRC5C, GPX2, GRWD1, GUSB, GYS1, HABP4, HAS3, HERC5, HERC6, HIBCH, HK1, HLA-C, HLA-DMB, HLA-DOA, HOMER3, HOXD1, HR, HS6ST2, HSD17B2, HSDL2, HSPA1A, IAH1, IFI44, IFI44L, IFIT2, IFIT3, IL18R1, IL1R1, IL20RA, IL6ST, INA, INKA1, INO80D, INTS13, IQGAP2, IRF6, IRS1, ISYNA1, ITGA2, ITGA3, ITGA6, ITGB4, ITPRIPL2, IVL, JADE1, JAG1, JCAD, JUNB, KALRN, KAT6B, KBTBD6, KCNK5, KCTD1, KEAP1, KIF13A, KIF27, KIT, KLF3, KLF5, KLHL2, KLHL36, KRT10, KRT13, KRT14, KRT15, KRT16, KRT17, KRT19, KRT5, KRT7, KRT73, LCP1, LDB1, LDHB, LGALS8, LHPP, LIFR, LIMS1, LNX2, LOXL1, LPAR1, LPCAT2, LPIN1, LRRC41, LRRC47, LRRC63, LY6D, LYPD3, MAB21L3, MAML3, MAN1A1, MAP2K7, MAP3K14, MAPK3, MAPK6, MARS2, MARVELD1, MATCAP2, MB21D2, MCC, MCL1, MEAK7, MECOM, MEIS1, METRNL, METTL8, MFAP3L, MFN2, MGAT4A, MICAL2, MIEF1, MIF, MKNK2, MMP14, MMP28, MOB3C, MOCOS, MPZL2, MRPL4, MSH2, MSH6, MSMB, MST1R, MTF1, MTSS2, MTX2, MUC1, MX1, MYC, NCEH1, NCOA3, NDFIP2, NDRG4, NECTIN1, NECTIN3, NEDD4L, NFATC2, NFIB, NFKBIZ, NGLY1, NIPAL1, NKAIN2, NOB1, NOP14, NOP16, NOTCH3, NRCAM, NSUN4, NSUN6, NT5E, OCLN, ORAI3, P4HA1, PADI3, PANK3, PANK4, PARD3B, PARD6G, PARP12, PARP14, PDE4D, PDLIM1, PEA15, PERP, PGAM1, PGAM4, PGAP1, PGAP4, PHACTR1, PHACTR2, PHB2, PHLDB2, PI4KB, PIP5K1A, PKHD1, PKIA, PKM, PLB1, PLCD3, PLCH2, PLCXD2, PLEC, PLEK2, PLEKHG3, PLEKHH1, PLEKHN1, PLSCR1, PLXNA2, PMP22, POF1B, POFUT4, POLA2, POLR1D, PPARGC1B, PPFIBP1, PPIF, PPM1B, PPP1R13L, PPP1R37, PRICKLE3, PRKAR2B, PRLR, PRMT1, PROM2, PRRG1, PRTG, PRXL2A, PRXL2C, PTAFR, PTK6, PTK7, PTPN13, PTPRM, PTPRU, PXN, PYM1, QKI, RAB11FIP2, RAB38, RAB3D, RAET1E, RALBP1, RAPGEF1, RAPGEFL1, RASAL2, RASGEF1B, RASGRP1, RASL11A, RASL11B, RBFOX2, RCAN1, RDM1, RELL1, RFX7, RGS6, RHBDD1, RHEB, RIGI, RIMKLB, RIOK3, RIPK4, RLN2, RMI1, RNF144A, RNF152, RNF157, RORA, RPL10A, RPL18A, RPL22, RPLP0, RPLP1, RPS23, RPS28, RPS4X, RPS5, RPS6KA1, RPS9, RSAD2, S100A2, S100A4, S1PR5, SACK1A, SACK1C, SACK1F, SAMD9L, SAMHD1, SAT1, SCAND3, SCARA3, SCARB2, SCIN, SCML1, SCNN1G, SCRN1, SDC1, SDR42E1, SEC14L2, SECTM1, SELE, SELENOO, SEMA3F, SEMA4B, SEMA6A, SERPINB5, SERPINB8, SETX, SFN, SH3BGRL3, SH3BP1, SH3D19, SH3KBP1, SH3PXD2A, SHC3, SHROOM2, SHTN1, SLC19A2, SLC1A5, SLC25A12, SLC25A5, SLC2A1, SLC2A9, SLC30A1, SLC31A2, SLC38A2, SLC44A1, SLC4A4, SLC66A3, SLC6A8, SLC7A2, SLC7A4, SLC8A1, SLC9A4, SLCO4C1, SLFN11, SLITRK6, SMAD3, SMC5, SMIM15, SMS, SNAI2, SNTB1, SNU13, SNX24, SNX7, SOAT1, SOCS2, SOX15, SPEF2, SPOCD1, SPOCK3, SPRED2, SPRY2, SPSB1, SPTLC3, SQOR, SSH3, ST6GALNAC2, STEAP2, STK32A, STON2, STS, STX10, SULT1A1, SYTL1, TACC2, TANGO6, TAP1, TBC1D1, TBC1D2, TBC1D8, TBC1D9, TBCEL, TBX2, TC2N, TCEAL1, TCF20, TDRD7, TDRKH, TERF2IP, TFB1M, TGFB1, TIMP3, TINAGL1, TLE1, TMC7, TMEM170B, TMEM218, TMEM64, TMEM98, TMPRSS2, TMPRSS4, TMT1A, TNFAIP3, TNFRSF11A, TNRC6B, TNS4, TOB2, TOMM22, TOP1MT, TP63, TPT1, TRIM29, TRIOBP, TRIP10, TRMT1, TRPV4, TSPAN1, TTC22, TTPA, TUBA4A, TUBB2A, TWSG1, TXNDC12, UBL5, UCK1, ULBP2, UST, VASP, VAV3, VDAC2, VDR, VEPH1, VWA8, WDR72, WDR75, WDR77, WDR91, WNT7B, WSB2, WSCD2, WWC1, YBX3, ZC4H2, ZMAT1, ZMIZ1, ZMYND8, ZNF121, ZNF233, ZNF385A, ZNF561, ZNF618, ZNF782, ZSCAN23
